Paper: PMC4673299
Source: Rummagene, which extracts columns of genes from supplementary tables. Genes are given as human symbols even where the study used another organism, and not in the table's order.

Column: oncotarget-06-21730.nxml--Target_ID
Caption: identified by microarray analysis was shown in Table 1. Among the dysregulated lncRNAs transcripts, XR_**2**  Top 30 aberrantly expressed mRNAs in microarray for three pairs of TNBC and adjacent non-tumor tissuesANKRD30AFABP4SCGB2A2KRT5CD36SCGB1D1TP63MYH11MMEABLIM3CDCA2FAM83DANLNCD300LGOTX1FIGFTUBB3LCN2CENPACXCL2MELKPIGRCCL14CYP4F22BTNL9
Genes (25): ABLIM3, ANKRD30A, ANLN, BTNL9, CCL14, CD300LG, CD36, CDCA2, CENPA, CXCL2, CYP4F22, FABP4, KRT5, LCN2, MELK, MME, MYH11, OTX1, PIGR, SACK1D, SCGB1D1, SCGB2A2, TP63, TUBB3, VEGFD
